Paper: PMC7758887
Gene lists read by software from the paper's tables and supplementary files (Rummagene). Names were converted to human gene symbols, whatever the organism studied; row order is not kept.

Column: ao0c03910.nxml--gene_name
Caption: eight proteins, which were significantly different after applying Benjamini–Hochberg analysis correcting for multiple testing (**Table 4**)  Differently Abundant Proteins (n = 8) in CSF of Women with Preeclampsia and Normotensive Women as Analyzed by the Scaffold Methoda,bACTA1HSPG2FMODFN1MGPTAGLNCHGAPAM
Genes (8): ACTA1, CHGA, FMOD, FN1, HSPG2, MGP, PAM, TAGLN
